Paper: PMC5720541
Source: Rummagene, which extracts columns of genes from supplementary tables. Genes are given as human symbols even where the study used another organism, and not in the table's order.

Column: ppat.1006739.s002.docx-0-Target
Caption: levels of 9 VDCC subtypes, with TATA box binding protein (TBP) as reference gene (**S2 Table**)  Primers used to amplify VDCC subtype cDNA.(DOCX)  Click here for additional data file
Genes (9): CACNA1B, CACNA1D, CACNA1E, CACNA1F, CACNA1G, CACNA1H, CACNA1S, GAPDH, TBP
